Paper: PMC11236993
Source: Rummagene, which extracts columns of genes from supplementary tables. Genes are given as human symbols even where the study used another organism, and not in the table's order.

Column: 41420_2024_Article_2077.nxml-Table_1-Tumor_Antigen
Genes (5): CD274, CD70, DLL3, KLRK1, TACSTD2
